Gene lists read by software from the paper's tables and supplementary files (Rummagene). Names were converted to human gene symbols, whatever the organism studied; row order is not kept.

Genes (10): ATP5PF F10 F11 F12 F2 F3 F5 F7 F8 F9
Column: JPBS-16-3227.nxml--Formulation_batches_trial_for_doxycycline_proniosomal_gel

Paper: PMC11805169
